Paper: PMC7824221
Gene lists read by software from the paper's tables and supplementary files (Rummagene). Names were converted to human gene symbols, whatever the organism studied; row order is not kept.

Column: plants-10-00076.nxml--Bacterial_Isolates; plants-10-00076.nxml--Bacterial_Isolate
Caption: The data represented in **Table 4**  In vitro antagonistic activity of isolated bacterial endophytes isolated from P. incisa against Fusarium oxysporum, Alternaria alternata, and Pythium ultimumFusarium oxysporumPI-1PI-3PI-5PI-8PI-10PI-12PI-15
Genes (6): PI15, PI3, SERPINB10, SERPINB5, SERPINB8, SERPINI1
